Source: Rummagene, which extracts columns of genes from supplementary tables. Genes are given as human symbols even where the study used another organism, and not in the table's order.

Genes (419): NSRP1, BZW1, VPREB3, WHAMM, DYNLL1, STK17A, LUC7L3, EMP3, EVL, CHLSN, MT-ND4, ZC3H7A, SERF2, APBB1IP, VIM, ACTG1, INPP5A, FNBP1, FOXK1, KDM6B, CSK, CD79B, ANKRD12, SP110, RPL36A, CPNE5, RARA, TMT1A, AP2M1, BIN2, CCR7, TALDO1, BASP1, PPFIBP2, PNOC, USP34, RBM23, FCGR2B, GRK5, NFKB1, SRSF10, ZBTB16, IFI16, RBX1, ABCB1, SNX2, ADAM19, APRT, TMEM123, RPS10, LAT2, TRAPPC10, SMAP2, PARP1, PSIP1, GAPT, MYL12A, TSPAN33, IL2RG, KIAA0040, ATP6V1G1, SNX8, NCF1, PRRC2C, CTSS, AGO2, CPNE1, PDLIM1, MYC, SPPL2A, RNASEH2B, GAK, MIS18BP1, LBH, TPM3, DHX36, TRABD, SNX3, NEDD8, ARHGAP24, BTG1, NFKB2, FCER2, MECP2, MANBA, MX1, TCP11L2, APOBEC3C, TCOF1, SSBP4, STX7, RNASEH2C, CHPT1, IQSEC1, MYO1C, IFNGR2, LYN, IDS, CYLD, ARL6IP5, ARPC3, CCM2, IRF3, MAP3K2, HLA-DOB, RPS26, PTPRC, SMAD7, SARAF, YWHAH, TRAF3IP3, VPS28, TGFB1, TPD52, PSMB9, TSPAN13, COPA, FCRL3, BCL2L11, USP8, PRKCB, S100A6, MT-CO2, OSTF1, IKZF3, SEC14L1, TSTD1, ARID5A, MKNK2, YBX3, ACAP1, NRIP1, NIBAN3, PPP1CA, HLA-E, GNPTAB, FCRL5, IFI44L, SMIM14, CIITA, TLE1, OTUD1, TCFL5, GNAI2, MEF2C, RNF213, IRF4, NT5C, CYBA, TMSB4X, DDX17, LRRFIP1, CNOT6L, FOS, PCDH9, DENND3, ARGLU1, SYTL1, UCP2, RALGPS2, CDCA7L, WASF2, RBM3, DUSP2, SELENOH, BLNK, MBNL1, ANAPC16, CAP1, SEPTIN2, PFN1, SMARCE1, HDAC7, BCL7A, GABPB1, TACC1, GPBP1, AHNAK, ADAM28, RBM38, CD48, SCIMP, GMFG, LSM10, HNRNPA1, COX4I1, TBC1D10C, MT-CO1, SMC6, FCRL2, TLE5, PDCD4, SPPL2B, PPP1R14B, MS4A1, UBE2J1, PDE4B, CNN2, CD82, PIK3CA, ERMN, SELL, ATP5IF1, FYTTD1, BCL11A, SAMD9L, ARHGAP17, CD1C, CORO1A, CRIP1, ZDHHC21, SH3BGRL, OSBPL10, PPM1K, ZEB1, C1orf162, HLA-DMB, SPRY1, TCF25, HBA1, CHD1, NEIL1, TSC22D3, ZCCHC7, PLAC8, TMEM154, INTS6, MYCBP2, BTN3A2, CD24, TTC7A, KRAS, UTRN, TMSB10, STRBP, RPLP0, SNX10, OAZ1, CSTB, MIDN, BST2, SKIL, RAC2, ARL6IP4, PPA1, CD52, ADD3, RAB21, BRD4, LAPTM5, AFF3, SKAP2, GNAS, ATM, GALNT2, PLPP5, SIPA1L1, ITGA4, SYK, SC5D, EAF2, RSRP1, CYB561A3, GPSM3, BTK, MTPN, CIRBP, EZR, SNX9, PLEK, NDUFA3, TCL1A, TRIM38, CALR, EIF2S3, HBB, GNLY, ARRDC2, TLE3, SYNGR2, SLCO4A1, GDI2, SMAD3, XAF1, ICOSLG, LY86, MBD4, MAP2K7, GTF2I, DOCK8, MORF4L1, REL, RAPGEF1, RFTN1, RSBN1L, NOP58, CYSLTR1, ZFP36L2, CSNK1D, TNFRSF13C, VOPP1, MYLIP, PIK3IP1, AP1G1, LAMTOR4, CLIC1, PKIG, ISG15, CD22, SEL1L3, CTSZ, CYBB, INO80D, ERP29, CELF2, HIVEP1, INPP5D, ABHD17A, SRSF5, POU2F2, IRF9, RCN2, GCC2, PPP1R14A, ANXA6, SMG1, NDUFB2, FCRL1, CLEC2D, TLR10, ARHGDIB, RASGRP2, CD180, SAMSN1, JUND, PSME1, MACF1, CREM, JUNB, BACH1, LTB, ABCG1, SESN3, MBP, S1PR4, S100A10, RHOG, MSN, RIPOR2, CEMIP2, TLN1, LTA4H, COTL1, CD72, FCMR, H4C3, IER2, PYCARD, FTH1, ARHGAP15, CCDC93, PLEKHO1, PLCG2, TUT4, JARID2, TMEM120B, DDX18, NUP58, MPHOSPH8, S100A4, PTPN6, MEX3C, IKZF1, CD53, ITGB2, TNFRSF13B, VASP, SEPTIN6, FMNL1, BIRC2, GNA12, SQSTM1, PMEPA1, NINJ1, TNFAIP8, ILF3, HVCN1, BLOC1S1, FAM133B, DRAP1, TMEM156, HSPA8, RELB, FOSB, HLA-DPA1, MT-ND3, SLBP, USP16, ELL2, UBE2D3, RNASET2, LSP1, PSMB8, ARHGAP30, NUCKS1, TBCA, FGD2, IFT57, BRAF, BANK1, ATRX, IFITM2, ANKRD11, MARCHF1, TAMALIN, SORL1, SP140, MT-ATP6, HIF1A
Column: mmc3.xlsx-FigS5C-MIS-C_MYO_CoV-2_vsCTL-B_cells

Genes (869): CTSL, PSME4, CXCL16, ZFP36L2, SUPV3L1, GBP5, LNPEP, DBNL, DUSP6, LUC7L3, HLA-DRB1, KRR1, APOBEC3A, IFITM3, TNFAIP3, DENND2D, ZNF394, GABARAPL1, SNX17, CSNK1D, FGD3, JUN, PHF14, NUB1, G0S2, CHD1, LMNA, CAP1, MAP3K2, SRRM1, SCML4, RPS4X, FOSL2, C5AR1, ACTR3, SCIMP, PIP4K2A, UBC, GLRX, RPS6KA1, COA3, ABRACL, MZB1, YPEL5, EIF2AK2, XAF1, CREM, IRF2, NIN, C1orf56, MIS18BP1, MEF2C, ACTB, VCL, CD22, PDCD10, NT5C, TLE4, FCHSD2, SAMD9, BLNK, GADD45A, IQGAP2, BTG1, LITAF, MICOS10, ARPC3, NOP10, TRAF5, ANXA1, REL, IL17RA, OAS1, NFKB2, DPYSL2, PDLIM2, CD6, LBH, NRIP1, TPR, KIAA0040, DIAPH1, CTNNB1, LRRN3, TCF4, CD69, HLA-DMB, TMPO, HERC5, DCAF7, DUT, GIMAP2, PSMB10, JCHAIN, FNIP1, SP110, NCF1, TLE3, RPL27A, TRIM8, TPI1, TRABD2A, ARHGDIB, KLF2, RBM3, SRSF10, LST1, DDX21, UBTF, MRPL52, IGSF6, PSME2, TOMM7, STAT1, XPO1, TAGLN2, TCF7, PLAAT4, CIITA, NABP1, FCAR, TMEM154, PHF1, FTL, CD44, MX1, DECR1, TRIM38, ARHGAP15, PRNP, CYSLTR1, TENT5C, TBCA, MAFB, CLIC1, PRDX3, METRNL, PLEK, CARD16, CLDND1, ARL6IP5, BTN3A1, RBBP6, CIRBP, ZC3HAV1, GIMAP4, TMOD3, PRDX6, PAX5, RALBP1, FAM120A, TRIP11, DNAJC10, CLEC12A, POU2F2, PPP1R18, HSPB1, IFI6, FCRL2, ZBTB10, DDX24, DAD1, SNAP23, BANK1, PSMB9, RPS2, FKBP1A, FTH1, CNTRL, KMT2A, NR4A2, APBB1IP, NOSIP, LAPTM5, CPPED1, ST6GAL1, COX4I1, DNAJB6, IFITM2, SNX3, RBM6, UCP2, ZMYND8, APOBEC3G, JMY, HNRNPF, DDX60L, HNRNPA1, CDK2AP2, SOCS3, BPTF, GABPB2, DYNLL1, DAPP1, FCRL1, KLF9, CD3G, SPG11, SAMHD1, MT-CO1, HMGB1, NDUFB3, SRGN, ESYT1, PPDPF, PRKACB, SWAP70, WASF2, SLC43A2, RARA, HBB, NRDC, JAML, RBM39, CYBA, DNMT1, BIN2, SPOP, HCLS1, TCL1A, PRELID1, LCP1, RBM38, MAML2, TACC1, HNRNPH3, ZEB1, ZNF326, ERP29, DUSP1, CLNS1A, ATF4, UQCR10, ODC1, MRPS34, HMOX2, OAZ1, ANKRD12, STAT6, M6PR, PPP1CA, GIMAP6, SYAP1, CX3CR1, JUND, CIB1, CXCR4, TAOK3, PSME1, GBP2, SMAP2, SP140, LARP1, RUNX3, LSP1, PLAUR, GCHFR, PPP1R12A, MRPS6, LGALS3, HDAC1, THBS1, NFKBIA, LARP4B, NFATC3, ANKRD11, COPB2, C14orf119, PRKCB, ZNF331, COPA, OAS3, SMAD7, PHLDA1, LAP3, RPS29, RPL14, CCT5, RPS6KA5, LRRK2, HSPD1, CASP1, SMAD2, TPST2, RPS3, HLA-B, MXD4, CARD8, EZR, ITGB1, APRT, RPL9, CDCA7L, LYST, GLG1, GNA12, RNF125, FGD2, ACTG1, UTS2, HNRNPA0, ARPC5, ATG2A, OSTF1, IL16, SKIL, GBP4, FCMR, SCO2, PDE7A, LSM10, MS4A1, SARAF, CENPK, ZC3H13, R3HDM2, PPP2R5C, RBCK1, SNX6, MACF1, SETX, C1orf162, PYCARD, S1PR4, NDUFAF3, EIF1, RASSF3, UBE2B, SNX2, HBA2, ATP13A3, CD74, PDE4B, SPCS2, CLEC2D, SELENOK, TAOK1, DDX60, C16orf54, WNK1, MAP3K1, PSIP1, ZCCHC7, CYBB, RCSD1, HERPUD1, SPIB, MPHOSPH8, RSL24D1, TYMP, CNOT1, EEF1A1, SNX1, CTPS1, LCK, MIDN, GIMAP7, SFXN1, KPNB1, ASPH, IDS, PCMTD1, WSB1, RPL4, CLTA, CD63, LGALS9, CENPC, HLA-DQA1, MPEG1, ISG20, SMIM14, MCTS1, STAT2, PIK3R1, TAP1, MSN, ACTR2, TAGAP, INPP4A, PIK3AP1, PPP1R14B, TSC22D3, SUSD3, IRF1, TPD52, TRMT112, BCAP31, GM2A, PRMT1, TCP11L2, IFIT2, RAB29, PIK3IP1, RGS19, BTG3, BTK, FMNL1, SYK, PARVG, UBE2D3, ELL2, ANAPC16, AREG, HLA-DRA, SYNRG, IL27RA, DDX6, SELL, PSMA5, FAM133B, KLRG1, WARS1, TUBB, YWHAB, NDUFB5, IDI1, IER2, ATM, CDC42EP3, BCL2L11, APOL6, ADD3, USP16, EVL, RPS27, ITM2B, TRIM56, SNX9, AIDA, MT-ND3, PSMA4, VAMP5, PHKB, HMOX1, LAT2, RBL2, ITGA4, SPN, DNASE1, CYP1B1, MS4A7, CD48, TMSB4X, TNFSF13B, CTSS, UBL5, PRRC2C, BCL11A, SKAP2, ATP6V0E1, BTN3A3, PTPN7, FGR, TMEM258, GAPT, ECHDC1, TNFAIP8, IFI35, EEA1, CEBPD, RAB10, APOBEC3C, DOCK8, CYB561A3, WASHC4, DUSP2, HMGB2, CIRSR, SOS1, STX7, BIRC2, EPSTI1, WHAMM, RIOK3, BRD1, RECQL, DPYD, RAC2, EVI2A, MYL12A, ACADM, LEF1, IFIT3, CSTB, WTAP, FOS, UPP1, IRS2, SELPLG, TALDO1, HLA-DMA, KLHL24, ETF1, ETS1, H1-10, RPL38, UBA52, SDCBP, SFPQ, CD79B, SH3KBP1, LY6E, RNASEH2C, PMAIP1, S100A11, CD3D, NFKB1, SEPTIN6, ANXA4, LIMS1, TMSB10, TNRC6B, FGL2, JARID2, TNFSF10, PSMB8, CPNE1, ATP5IF1, BANF1, TRIM14, MGMT, TUBA1B, PELI1, TAMALIN, ITGAL, RPL21, PTPN6, SLC35E1, TBC1D15, ISG15, UBALD2, SEM1, DRAP1, BZW1, SH3BGRL, ROCK2, TLN1, LEPROTL1, HNRNPUL1, VASP, FLI1, FXYD5, IRF2BP2, ZNF397, DAXX, RPS27A, HIF1A, MAP3K8, LYL1, ATRX, LGALS2, EEF1B2, TUBA1A, RNF145, SERF2, RPS3A, BRAF, GBP1, SELENOH, MITD1, ICAM2, CD37, PARP1, WAS, MNDA, ACAP1, MX2, GDI2, EPRS1, HLA-DRB5, CD24, STRBP, DUSP4, GSDMD, GABARAPL2, MARCHF1, DOCK11, CLK1, NAMPT, ARHGAP25, ME2, MXRA7, NCF2, PER1, IFI16, NASP, FAM111A, TWF2, ATP5MF, MAP2K7, ANXA6, CEBPB, BICD2, CORO1A, TRAPPC1, PDE4D, EIF4A2, NOP53, MRPS18C, NHERF1, GNAI2, NT5C3A, HSPA8, MAPKAPK2, STK38, IRF9, RPL30, NCOR2, SC5D, CREB1, OAS2, PSMA7, B2M, BTN3A2, KMT2E, SAMD9L, HERC4, PTEN, DDIT4, EML4, GLIPR1, IFNGR1, DCK, NDUFB2, PRDX1, MBNL1, PIM3, ASXL2, TRANK1, MAVS, STK10, CHPT1, CD164, DHRS3, NEDD8, SYTL3, HLA-A, CDC42SE1, AP1M1, GTF2I, SP100, LTB, TCF25, PLAC8, TSPAN13, DGLUCY, MEGF9, BST2, CD47, MT-ND6, DOCK2, VPS13C, SBDS, TRA2B, RICTOR, ARHGAP30, RPS26, COG3, KRT10, CLEC7A, H3-3B, CD2, CHMP5, ARPC1B, LYSMD2, EAF2, RPL37, HBA1, RSBN1L, CD83, FCRLA, ATXN2, OCIAD2, DYNC1I2, IFI44, IFITM1, MECP2, AGO2, TLE1, EGR1, VPS35, RELB, EIF5, ATP5PD, SLFN5, CD72, MGAT4A, CD36, PCBP1, XRCC5, GAPDH, TPT1, TMT1A, IFIT1, GPSM3, ABCG1, SNX10, PRF1, PTPRC, MT-ATP6, CNN2, TGFB1, SIT1, HSPA5, PLIN2, UTRN, GIMAP8, UBE2L6, ARRDC2, IKZF3, RNMT, TMEM63A, RPL35A, CASP8AP2, JOSD1, CTSZ, RPS15A, CD52, JPT1, MTCH1, KRAS, MTPN, MAT2B, JUNB, NEIL1, MS4A6A, NMI, TBC1D10C, ZBTB43, DYNLT1, AFF3, SKAP1, ACAP2, CD8B, CFL1, RPS9, NAGK, GIMAP1, RNASEH2B, USP36, USP12, TMEM230, FABP5, STAT3, SNRPA1, SLC7A5, MED23, ZNF791, CEMIP2, PHYKPL, PHB1, HSPA9, SEMA6B, NAIP, RPL32, IRF3, APBA2, ECH1, HLA-F, PARP9, IL2RG, CSK, AIF1, TRIM22, DBF4, ARID5A, SAMD3, S100A12, FAM177A1, SMC6, DTX3L, SHISA5, RNF19A, CNOT6L, KCTD12, BTF3, VAMP8, FCGR3A, FOSB, SF1, RALGPS2, MYCBP2, NINJ1, MTIF3, JAK2, FURIN, TMBIM4, AP1S2, NDUFA3, SOX4, LDLRAP1, SPTBN1, DDX17, TSTD1, RPS5, CHI3L2, SREK1, RPL23A, CXCL8, STRAP, KRCC1, FCRL5, PCNX4, ARHGEF3, MRPL51, CNPY3, SAMSN1, RPL3, IFI44L, PPM1K, AHNAK, CD27, SLC2A3, CD3E, ERMN, SEPTIN2, HNRNPA2B1, PCIF1, RNF213, VPREB3, PDCD4, NIBAN3, RPL27, GRK6, TRAF3IP3, MRPL20, IPCEF1, IL32, KDM6B, HVCN1, TSPYL2, FYB1, RPL7, RB1CC1, TLR10, PFN1, HLA-DPB1, BACH1, TRAT1, IRF7, HLA-DPA1, SLC16A7, SEC14L1, BRK1, LARS1, RSAD2, EIF1B, ADA2, CYBC1, SIRAL2, VPS36, TIMP1, RIGI, CD53, RAPGEF1, TXNIP, ANKRD44, TRIM44, MEAF6, HCK, MYOM2, VMP1, TRABD, GNLY, CTSC, RIPOR2, KLF3, ISCA1
Column: mmc3.xlsx-FigS5D_-_MIS-C_MYO_vs_MIS-C-All_PBMC

Genes (1534): IL1B, LAPTM5, ATP11A, SWAP70, VEGFA, ANPEP, BCL2A1, C1GALT1, RAC2, IKBIP, USO1, GABARAPL1, RECQL, RGS19, SYNJ2, PRAM1, NUP62, ABHD2, NMT1, HLA-DRB5, GBP2, SLC38A10, RBMS1, B2M, EIF3F, FAM110A, ARPC5L, P2RX1, FOXP1, GSTK1, RPL11, FAM111A, ZNF331, MACF1, CSF1R, HLA-DPA1, CPSF2, SAMD9, LY6E, NQO2, PLAGL2, PSMB2, BANF1, UBL5, ALOX5AP, SSR3, ADISSP, MYD88, QSOX1, ATP5MF, AK2, SMARCC1, CD99, ZNF217, EIF1B, G0S2, TCF4, SORT1, ZC3H13, VTA1, PDCD10, IL10RA, HMGN3, RBL2, ASAP1, SPTLC2, HDAC9, SLC6A6, BIN2, TMPO, NCOR2, CRYBG1, CD4, IVD, DPYSL2, SCO2, RNF145, STK17A, GNB4, RPS15A, PARP1, SCAPER, CD300C, GPR160, RPL32, TPRA1, ACAA1, EGR3, COX4I1, TAP2, CTSS, ZEB2, PUM1, ZNF326, FBRS, ALDH1A1, BAZ2B, SYN1, DNAJC5, RPL5, STRAP, S100A6, PPP2R5A, TLE3, CXCL16, C14orf119, ATP6V1C1, TRIM22, CCDC88C, EPSTI1, PLAAT4, FRAT2, GPX4, DNMT1, VAT1, VEZF1, APAF1, RUNX1, DICER1, TRANK1, FLOT2, LILRB2, IRAK1, DOK2, RPLP0, PIP4K2A, RPLP1, MAT2A, HGS, PFDN5, RPS26, TRIM11, TPI1, IRAK3, TNFSF13B, RXRA, JAK2, EHBP1L1, JAML, HMGB2, PARVG, ADAM28, PTPN6, FABP5, RPS2, TMEM167B, ASAH1, MAP3K2, BIRC2, DNAJA1, SAR1A, HNRNPA2B1, FCAR, RAB1A, OSTF1, AKNA, PER1, SKIC3, PCIF1, LAP3, BST1, GAPT, CPNE1, UBE3A, UBAP1, AHCTF1, TIAM1, TAF15, IER2, IP6K1, LNPEP, RPS6KA5, CXCL3, STK38, HLA-DMA, OAS1, SIRPA, RFX2, NDUFB3, ATP5IF1, SLC71A2, RSRP1, GCA, AP1S2, MAP3K11, SETX, RNF149, LCOR, BIRC3, PLAC8, MPP1, ARF1, KIAA0319L, CDK2AP2, MAPK6, PLEC, OSBPL8, DBI, ENG, IL27RA, IQGAP2, XRCC5, TLE4, MBNL1, RNPEP, GNAQ, ITGAE, AAK1, INSIG1, GPBAR1, UBA1, PMVK, H1-0, POU2F2, UBA52, SNX1, PPP1R14B, RB1CC1, REL, WIPF1, HLA-DQA1, TMEM71, NCOA7, IRF2, ATP5PD, CORO1B, HNRNPA1, CSNK1D, RSRC2, SECTM1, ACAP2, NFE2, RPL37, RPS9, FNDC3A, PPM1K, DDX60, HBB, MMP24OS, FRY, CXCL2, PAK1, DOCK11, DENND10, PDLIM7, GIMAP4, CLU, EIF3A, ANKIB1, TBCA, SNRPG, TNRC6B, MAPKAPK2, TUT4, GNA12, COTL1, MRPL51, YPEL5, GLIPR1, TMEM131, CREB1, IFIT1, RPS27, PFDN1, MIS18BP1, RPL14, N4BP2L2, HLA-DRA, KMT2C, ZNG1A, DHRS3, ATP11B, PLCB2, MACROH2A1, NACA, LCP1, CD82, CEBPB, IRF7, NAPRT, PPP1R9B, PRKDC, SH3BP2, KCTD20, LIPA, SRPK2, ARRDC4, CSK, ZFP36L2, ETV6, ELL2, HK3, GABARAPL2, JARID2, PLIN2, HMGB1, HLA-DMB, CTNNB1, EEF2, TFDP1, SLC43A2, OGDH, PRKCD, ICAM2, CD53, BLTP2, KDM3A, ANXA6, KLF3, NASP, CAMK1, PTGES, FLI1, GPCPD1, AFF4, LGALS1, DNAJC10, BNIP2, NADK, DYNLL1, MYH9, UBE2B, CASP8AP2, SYK, SNRPD3, RPS6KA3, ATP6V0E1, ZMYND8, MRPL27, GALNT7, MT-ND3, RBX1, MAPK1, CD302, NABP1, ADCY7, ZFP91, RBM6, RPL38, UQCR10, PDE1B, ATM, HNRNPH3, BAZ1A, SDC2, MFF, ADAM9, P2RY13, ANKRD44, FAM168B, DCAF7, MICU1, ITPR1, WASHC4, MXD1, ARHGAP9, GDI2, PSME2, CNIH1, CREB5, PAFAH1B2, DGLUCY, SIGLEC10, BRAF, HLA-DPB1, REX1BD, USP10, SLC23A2, COPB2, APRT, CPD, CAST, PRR13, HLA-F, YWHAB, ANKDD1A, CTSZ, ATP6V0B, TMBIM4, TMSB10, CFLAR, CD9, TRIM69, CIITA, DTX3L, DTX4, RNF13, PECAM1, PRKCB, PRNP, ZNF503, RPL15, TALDO1, S100A12, LTB, VAPA, MT2A, EPB41L3, BDP1, TASOR, CYP1B1, GATAD2A, FMNL1, CD52, SNAP23, JDP2, TMC8, TRAPPC1, RGCC, METRNL, SKAP2, SYAP1, IFIT3, FOXO3, GNG5, CPNE3, LGALS3BP, IL1R1, EVL, TMEM258, SRSF10, RPL6, ISG20, AZI2, GBP3, IARS2, LAT2, RNASET2, ZMAT3, AHR, UGP2, ZNF518A, MAP3K20, IRS2, SLC25A11, IPCEF1, DDX46, VPS41, MOB1A, VPS13C, NAMPT, PYCARD, ATP5MK, EIF4G2, GNA15, MIA3, LILRB3, SLC7A11, FES, TPD52L2, CD55, CASP1, RAPH1, ARRB1, ATF4, ARPC1B, TNFAIP8, GIMAP1, NT5C3A, CREBL2, PSMB8, TLNRD1, CFDP1, TAOK3, AHNAK, ATOX1, TRABD, SERBP1, IER5L, RTCB, BCL3, RPL18, GNS, MET, ETS2, ITGAL, ACTR3, ARRDC1, GLG1, NAGK, HBA1, BTN3A3, RPL22, IFIT5, CSF2RA, RSAD2, PTPN7, TCF7L2, TUBA1A, STK24, C5AR1, TTC14, MYO9B, HVCN1, NHSL2, FAM89B, IFI6, EIF4B, LAPTM4A, EPB41, FOSL2, ILK, LARS1, TFAM, NFAM1, KIAA0930, RBCK1, CBR1, TAP1, GTF2I, RBM39, RBPJ, RAB10, TMOD2, IFI44, CDC42EP3, SMAD2, HMGA1, HADHB, BTK, MX2, ERMN, HNRNPM, EIF2AK2, PAK2, RPL30, UPP1, RIT1, TREM1, SAMD4A, SPECC1, RHOU, GNG2, CHCHD10, STX17, P2RX7, NOTCH2, ATP2B4, PPM1A, THBS1, CDV3, LPP, KIAA0232, TMEM154, CD36, IL6ST, ATG7, HSPH1, MEF2D, NLRC4, PIEZO1, EIF4E3, NFKBIA, TRIM14, PPM1G, JUN, PHF10, EGR1, RSBN1L, SRA1, MRPS34, RFLNB, CTSL, SCARB2, FLII, UTRN, RPL10A, PIK3R5, SPOP, DNAJC13, CSGALNACT2, PRKX, CYBA, PYGL, TMCO1, SEC11A, RIGI, RPLP2, VPS36, PHB1, SYF2, WDR26, APOBEC3C, ZNF638, HSPE1, SNX20, RPS18, ADNP2, H2AC25, GYPC, ANKRD11, ZMYM2, C16orf54, PGPEP1, OAZ1, CEBPA, PRCP, NOP53, RNF11, KDM1B, RAPGEF1, LDLR, IFIT2, SCIMP, CSF2RB, AOAH, CBX6, ZNF148, DOCK2, CTSC, NRDC, TAB2, KRR1, CD300LF, ARAP1, COMMD8, GSTO1, NEU4, HMGB3, PIK3CD, TIPE2, DECR1, BACH1, RPL24, CERK, UGCG, ZMIZ1, SPATS2L, SNX30, WTAP, ZKSCAN1, IFI44L, MGA, LMO2, SNX17, CD46, ATP2B1, SKIL, USP47, KPNB1, RHOT1, FEZ2, TMEM87B, S100A11, ARHGAP17, ARL4C, ATG16L2, RETN, FKBP1A, SHISA5, PSMD7, MICOS10, ALPK1, CCND3, AIF1, MAFB, AREG, PTGER4, ETNK1, PPCS, TIMM8B, BRI3BP, DYNC1I2, PARP14, MEGF9, CALHM6, SLC66A2, FCGR3A, RPL8, CYFIP1, APOL3, AGO3, TNS3, CST3, UBE2D3, DIAPH2, N4BP1, SCLT1, FADS1, SREK1, PDE4D, SELPLG, HLA-DRB1, LYL1, ERBIN, ANXA4, MARCKSL1, ZNF350, TAGAP, LGALS3, ITGA5, H2AZ1, ORAI1, VNN2, DDIT4, EEF1B2, HSP90AA1, PIK3R1, MRPL41, SLC2A3, TTC19, ATF5, NRIP1, CARS2, ZBTB20, DAPP1, RIOK3, SNX18, PILRA, APLP2, RGS18, YTHDC1, SLC25A37, PRMT2, CSTB, ATP6V1F, ARHGDIB, LY96, LRRC8D, LARP4B, MSRB1, CREBRF, PARP9, DUSP23, SATB1, SQOR, RRAS, SEC31A, TIMP2, PSMA4, CCDC71L, VMA21, ERICH1, PBRM1, CXXC5, SMAP2, BLVRB, LITAF, OSTM1, MTHFD2, COA3, ABRACL, HSPA6, PPP3CA, STX1A, IFI16, GSAP, MS4A7, ACTG1, HNRNPU, EMP1, SMCO4, PIH1D1, NDUFAF3, PAG1, PIK3AP1, SP110, CARD16, POLE4, BCL2L11, RBM3, CAP1, RUFY1, NDUFB2, MLKL, GLUL, TLR7, TRIM8, RIPOR2, G3BP1, WBP1L, AQP9, ATP6V1B2, ARL11, BHLHE40, ANXA2, TMEM70, TXN, MFSD12, CBFA2T3, NBN, RASSF3, WAS, B3GNT5, FGD2, TMEM123, ANKH, VOPP1, TOP1, TMEM230, GGA1, NMI, NIN, SAMD4B, EAF1, APOBEC3G, PLPBP, RNF114, DSE, RPS15, HCLS1, ETF1, CEPT1, GBP4, PI4K2A, MPHOSPH8, CMPK2, ARRDC3, CD37, IFITM1, IRF3, BPTF, GATAD1, SLC2A6, DAZAP2, GSDMD, IRF1, C3AR1, MAT2B, RPS24, IMPA2, SEM1, CTBP2, TYROBP, ADI1, SLAMF7, THBD, SLFN5, EIF2S2, CHMP5, PANX2, MEF2C, MAFF, FLNB, CD74, FGR, MVP, MS4A6A, VPS28, CYCS, AGO2, FCN1, SERPING1, TPT1, STAT1, COXFA4, FUCA1, FAU, PFN1, ZC3HAV1, PSMB9, SPAG9, PTGER2, PRDX1, ARID3B, RPS16, PCMT1, FNIP1, BTN3A2, C5AR2, PCBP2, BIN1, KCNE3, CHMP4B, DUT, GM2A, BZW1, RCSD1, LYST, ARLN, RPS7, GRK3, RPL37A, HERC4, S1PR4, UBE2D2, CIAO2A, LFNG, NCF2, SLC27A3, CALM2, VSTM1, CYBC1, HNRNPA0, PLAUR, IL17RA, RASSF4, TMEM131L, CMTM7, PARP12, MOSPD2, DBNL, HMOX1, FAM20C, EID1, WASF2, RABGAP1L, TBC1D10C, VIM, CTSH, CELF1, SESTD1, TRIM44, ADA2, HSH2D, MS4A4A, NR4A3, SNX9, ZNF281, RPL9, ANKRD22, APOBEC3A, DDX6, SSH1, BTG1, DDX60L, SLC12A7, SMC1A, RASGEF1B, SLC25A3, LMNA, PHC2, GPR155, IRF5, LSM6, SULT1A1, MLEC, UBE2L6, MT-CO3, SSB, NFAT5, RAB8B, CEBPD, KIAA0040, SNRK, AIDA, AKR1A1, CUL1, EIF5, SELENOH, ANAPC16, CGAS, GLRX, HSPA1A, IRF2BP2, ROCK2, KRT10, CX3CR1, WDR45B, VAMP8, COMT, UNC93B1, G6PD, TMEM205, GIMAP8, EEA1, PPIP5K2, GIMAP6, ATF7IP, HNRNPF, DNAJC3, WSB1, RPL13A, RPS5, CNDP2, TLN1, BTN3A1, EREG, GTF2H5, HBA2, SOS1, ADSS2, BMP2K, SQSTM1, CYSLTR1, PTPN18, RNH1, GNA13, YWHAQ, NCOA4, CTSD, CLTA, NUDT16, SNX27, EP300, SLC24A4, SAMD9L, C1QA, GAB2, CSNK1A1, TTC3, PLIN3, SOD2, MDH1, USP48, RAB32, PSME4, BRD1, C1orf162, IL15, TNFRSF14, HBEGF, ATP6V1A, IER3, GPR183, HDLBP, DIAPH1, RAB29, MECP2, CNTLN, DYNLRB1, SELL, IRF8, MGAT4A, C11orf21, TCF25, MGAT1, M6PR, YWHAH, HACD4, VCL, ITM2B, FLNA, MPP7, BLTP3B, ALDH2, TMT1A, APOL6, SGK1, TPST2, VPS35, HINT1, CNTRL, SERPINB2, SPHK1, MSL3, B4GALT1, SPG11, FOS, GNAI2, PARP10, CCL2, NLRP1, RALB, GASK1B, FCHSD2, MAP3K8, MIDN, LUC7L3, EHD4, NDUFA3, NOP56, NECAP2, SAMHD1, TRIQK, TSPYL2, PPP2R5C, MAVS, UCP2, RAB27A, LARP1, CDK9, TMSB4X, CEP350, RPL27A, MCMBP, BICD2, LGALS9, SERPINB9, TRMT6, LRRK2, EIF4H, RNF213, PMAIP1, BST2, SMAD3, NDUFB5, ZFP36, EEF1D, DUSP1, RPL39, DDX17, ZNF267, CORO1A, XRN1, PRDM1, NBPF14, GRINA, ARL8A, ERAP1, DUSP22, HIPK3, SEMA6B, CCT5, SHTN1, ABCA1, ABI3, TLR4, USP15, JUNB, PLEKHM2, EPC1, NCKAP1L, KCMF1, EIF1, PRKAG2, KCTD12, MRPL52, SMARCA5, NEDD8, ATP5MC1, GMFB, OXR1, BCL11A, TUBB, NFKBIZ, EVI2A, ITGA4, ATG3, TMEM170B, RBBP4, EFR3A, PRKAR1A, LILRB1, IFITM2, LAMTOR2, BTF3, SULF2, CAMKK2, CHD2, TRAF3IP3, RNASEH2B, ZBTB43, IVNS1ABP, HSPA5, ISG15, TSNAX, TPR, R3HDM2, TNNT1, RGS2, TMA7, TRMT112, LMNB1, CALM1, UBALD2, EEF1A1, MCUB, PML, CHP1, FPR1, CD63, ACTR2, RPS3A, CARD8, PARK7, MCTP1, YWHAG, APOL2, COG3, IMMT, HIC1, ALOX5, GRB2, NINJ1, NAAA, MAFG, ADAR, STING1, INPP4A, LMTK1, MRPL20, FAM20A, CLEC7A, NR1D2, MAP4, LYSMD2, PSMB10, HAPSTR1, PPARGC1B, PLP2, RPS27A, DYNLT1, PFKFB3, RPL29, FRYL, GIMAP2, CKLF, BRD4, FYN, S100A10, ARPC5, RPL7A, CYRIB, SLC1A5, WNK1, CAMK2D, RUNX3, NIBAN1, YOD1, ITPRIPL2, DUSP6, NARS1, FOSB, ATP13A3, NFATC3, SFPQ, STX7, PPT1, HECA, ITPR2, GCHFR, RBBP6, TAOK1, RPL7, DPYD, AGTRAP, SMIM14, CPEB4, MYL12A, MX1, IFI35, EDEM3, VAMP5, TPST1, SMOX, TMEM179B, ADGRE5, CENPC, PCMTD1, FPGS, SLC8A1, IPO7, BTG2, SEC62, FURIN, DDX18, SLC7A7, ADAMTSL4, OSCAR, GCH1, CAT, CD300A, ITGAX, LGMN, CLEC4E, RPL10, RPS3, CD164, ANAPC5, ARID1B, TNFSF10, MFSD1, SNX6, CD84, LGALS2, IFITM3, NDUFS6, DOCK8, RPS6KA1, SPN, PLD4, CLEC4A, ADGRE2, TFEC, SOX4, STAT6, RNF24, HSD17B4, HCK, FAM120A, OAS2, EMC3, FGL2, RPSA, PSME1, KLF6, SMIM7, TMOD3, GLB1, PHACTR1, SRSF1, TPP1, SLC66A3, PXN, NRIP3, GPRIN3, RPL3, RSL24D1, EGR2, MAP3K5, AGPAT3, FKBP15, ECHDC1, PFKL, CCR2, ASGR1, ARHGEF6, NAIP, PSMA5, SEPTIN9, CCL3L1, UBA3, ADM, LST1, WDFY2, CCL7, APBB1IP, TEP1, ZDHHC20, AKAP13, KLF2, GLTP, PRELID1, USP32, STAT2, ARID5B, USP12, IFNAR2, CLIC1, EIF3L, CRYBG3, TRIM27, LMAN2, PPP4C, MTCH1, SEC24D, CARD19, GK5, ORAI2, IQGAP1, ANKFY1, ATP5F1E, SAMD8, RNF44, SERPINA1, VPS53, MYCBP2, RPL35A, FBXL5, RNASEH2C, VMP1, TBC1D9, NMD3, HIF1A, CXCL8, ELF4, NSL1, TYMP, TNFAIP2, DNAJB6, KLF9, FAM91A1, AGFG1, GBP1, PLXDC2, OAS3, HSPA8, UTP6, SIGLEC1, ATRX, ARAP2, MYOF, AP2B1, RPL4, XRN2, BCL7B, ITPRID2, SLC30A1, SLC9D1, REEP3, SRGN, NFIL3, ASXL2, TRIM56, CHD7, TBC1D5, DOCK4, EIF3H, ANXA5, EMD, OGFRL1, FKBP5, HK1, TXNDC11, TUBA1B, GGA2, ZFAND6, TBXAS1, SMIM3, MAP3K1, RAB20, RAB8A, TIMP1, DDX21, FYB1, KDM5B, MRPS18C, SH3BGRL3, GBP5, GIMAP7, IFNGR1, HERC5, PLXNC1, RNF103, CYBB, CHKA, NAA50, CPVL, CHMP4A, SLA, RAP2B, RPL21, FAM133B, SLC7A5, MNDA, SCAF11, FTL, ARL6IP5, NCF1, CLEC12A, RNF7, BLVRA, MEFV, RHOB, PPDPF, DAD1, MAN2A1, MAP1LC3B, FCGR2A, MED13L, PLEKHA2, CMTM6, XPO1, CCR1, WARS1, HSP90AB1, SNX10, MARCHF1, EIF2S1, RAB3D, LPGAT1, SMARCA2, ATXN2, IL2RG, CXCR4, INTS6, SLFN11, PRDX3, GAPDH, CD48, TOP1MT, EIF5B, FGD4, TACC1, CLNS1A, XAF1, SRSF7, LPXN, RNASE6, IGSF6, RPL27, FTH1, SLC25A6, TAMALIN, DCK, HRH2, AGO1, CYTIP, FAM107B, PTPRC, IDS, EPRS1, HSPD1, PIK3CG, B4GALT5, HLA-A, AP1G1, OST4, MPEG1, CCDC69, FBP1, MTIF3, PHPT1, UVRAG, EHD1, RPS13, NBR1, CD33, ME2, SDAD1, ST3GAL5, TPMT, CCL3, HIPK2, SLC16A6, GADD45GIP1, CPPED1, ATP2A2, IKZF1, PHACTR2, RPS6, CAVIN2, RPS23, ARHGAP25, RACK1, BASP1, LBR, PHKB, SAMSN1, ASPH, RPS4X, COXFA4L3, NUB1, KLF4, CIRBP, ARL2, SH3GL1, TIPARP, TSG101, SPI1, IFIH1, ATG2A, NAGA, PPIF, TLR8, PHLDA1, COA4, RAB11FIP1, AKAP9, CD44, LSM7, NDUFB9, SDC4
Column: mmc3.xlsx-FigS5D_-_MIS-C_MYO_vs_MIS-C-Monocytes_cDCs_pDCs

Genes (759): PDE7A, PFN1, RBM38, WAS, LFNG, PCIF1, ACTR2, EEF1A1, HBB, TLE4, PTGES3, FCGR3A, NDUFB2, TRMT112, LDHA, GZMK, PSMB8, LSP1, RPSA, THOC3, RPS26, SEPTIN2, CDK2AP2, TSPYL2, PRELID1, RAB10, RNASEH2B, EIF2AK2, SNRPA1, LEF1, RPAP2, HLA-A, RPL37, SELL, EEF1B2, ANXA2, ARHGEF3, IRF9, LIMS1, BCAP31, SKAP1, JPT1, MSN, ARPC1B, NFKBIA, TNFSF10, GDI2, STAT1, DDX6, PPP1R12A, TAGLN2, SPOP, HCLS1, DAXX, MPLKIP, GADD45A, TNRC6B, LBH, EIF4A2, ACAP2, MAP3K8, DDX24, FGD3, ANXA6, MT-ATP6, MRPL20, UCP2, HSPB1, UPP1, POU2F2, LCP1, UBTF, PPP1CA, ME2, TCF7, DDX60, GZMA, TRIM14, GNAI2, POLR2L, GPR171, MYC, HSPD1, LEPROTL1, ANKRD44, FAM89B, GIMAP4, ITM2B, CD3D, IL16, BTN3A3, RAC2, TLN1, TRAF3IP3, HCST, TMBIM4, SERF2, IRF2, ACTG1, SYNRG, MRPL51, EPSTI1, RUNX3, RALBP1, ARLN, BTG2, NDUFB3, NOP10, SRRM1, FURIN, LARP1, RASGRP1, OSTF1, ARID5A, PSME1, XAF1, SFXN1, IL2RG, ATG2A, CHURC1, DUSP1, S100A4, RPS4X, ARHGAP25, ISG15, CFLAR, ATF7IP, NFATC3, POMP, TNFAIP8, CX3CR1, RECQL, MAP3K2, STK10, LY9, IKZF3, TRAPPC1, DDX17, STMN1, ZFP36L2, APBB1IP, ASXL2, ISG20, PDCD4, IFITM2, NHERF1, NDUFA11, RPL27, DYNLL1, CREB1, PIM2, SDCBP, TRA2B, CD27, MPHOSPH8, USP3, BCL2, APRT, BTF3, JUND, PARP9, PARP1, STRAP, TMEM63A, HMGB2, CASP1, SRSF5, CNOT1, GNLY, STX17, TBC1D10C, SMAD2, INPP4B, SH3KBP1, TBC1D15, DGKA, SBDS, RAB29, MLLT6, BANF1, HNRNPH3, PDLIM2, RPS3, EPB41, SRSF10, NABP1, AP3M2, RNF125, SEPTIN6, CRYBG1, FAM111A, IRF7, GTF2I, CXCR4, HSPA5, ZC3HAV1, SF1, RGS14, SYTL3, RPS9, FHIP2A, MBNL1, MRPS18C, RNASEH2C, PCBP1, RGCC, KLRG1, RPL14, ATP1A1, BTN3A2, FAM133B, JUNB, SP110, CNTRL, ICAM2, TAMALIN, PCNX4, HERC4, ARHGAP15, DENND2D, UBE2B, FCMR, MT-ND3, RNF166, RPS5, CEMIP2, C1orf162, SEM1, IFI6, UBC, DDIT4, MAP2K7, MED23, GRAP2, RNF213, SAMD9L, SLC35E1, METRNL, CENPK, APOL6, TGFB1, STAT2, CHMP5, PTGDR, YWHAB, CCND2, LDHB, RPL4, KLHL24, NCOR1, SLC16A7, GRK6, CEBPZ, SRGN, PPP1R14B, UTRN, IL27RA, MYL6, TMSB4X, SFPQ, GIMAP7, UBL5, TMEM230, BST2, SOCS3, CD226, CNN2, CREM, CEBPB, RPS15A, MAT2B, PRKACB, CCDC85B, SH3BGRL, MBP, AP1M1, GIMAP6, DNAJB6, GBP5, COPB2, PLEK, TRABD, PRDX3, ANAPC16, RPS29, CLEC2D, GABPB2, SMAD7, LRRN3, BTG1, SAMSN1, M6PR, IFIT1, SOX4, DIAPH1, HMOX2, RPS27A, RPA2, RSL24D1, HLA-DRB1, PNRC1, MARCKSL1, DENND3, DNASE1, CIRBP, RBM39, ACAP1, ATXN2, PHF14, RPL13A, CSK, CHD1, ABRACL, FGFR1OP2, ITGA4, RPL23A, TRIM8, IL32, PTPRC, CLIC1, TPT1, PRDX2, CYBA, EIF1, RPS14, ARHGEF7, DEK, ESYT1, CLK1, TRIP11, ARRDC2, PLEKHA2, CASP8AP2, R3HDM2, PSIP1, RNF145, MRPS31, DYNC1I2, RPL7, NASP, CDC42SE1, CDC42, S1PR4, PLAC8, NOSIP, ORAI1, RICTOR, MYCBP2, KLF2, MT-CO1, DDX21, HNRNPUL1, ATRX, RNF19A, CD84, PIK3R1, CTSC, INPP4A, BIN2, SP140, MAP3K1, HP1BP3, TAOK3, CSTB, NUCB2, H1-10, RPL27A, PYCARD, STAT3, NOP53, HSPA8, CARD16, ATP6V0E1, SIRAL2, BIRC2, LIMA1, PIM3, GGA2, C14orf119, TXK, OAZ1, SLC7A5, MRPS6, MT-ND6, NIPAL3, GPSM3, PSMA5, TMA7, TMCO1, FOSL2, SERINC5, S100A6, RBL2, RPL21, ENO1, NFKB1, LCK, IL7R, PSMA7, RGS19, BAZ1B, MYH9, THEMIS, PTPN7, BZW1, GIMAP8, KMT2E, GABARAPL1, PDE4D, DAD1, OSER1, EMP3, ARL6IP5, PRDX1, CD6, ZFP36, APOBEC3G, HERPUD1, NFKB2, DYNLT1, SLFN12L, NEDD8, NECAP1, CCT5, SETX, FXYD5, ATP5MF, TPST2, TMPO, TOMM7, TC2N, CCL4, SPN, DUSP2, AQP3, SCML4, ODC1, PLEKHO1, DDX60L, PRDX6, FCER1G, GBP1, XPO1, HLA-F, WHAMM, SIT1, IDI1, PTPN4, GSDMD, SNX9, CCDC107, ANXA2R, HNRNPA2B1, SMAP2, IFI44, S100A11, ELL2, TRABD2A, ITGAL, S100A10, SAMD9, TMSB10, RPL9, PSME4, PDCD10, RIOK3, YPEL5, HLA-DRA, RNMT, BTG3, ANXA1, COPA, UBE2L6, PPP1R16B, RPL36A, SEC22B, HSPA9, STX7, SELPLG, TRAT1, MAML2, CYBC1, GTF2H5, EPRS1, ZC3H13, BRK1, MXD4, ZBP1, DOCK8, RIPOR2, EVL, AREG, TSC22D3, GBP4, ZNF326, RPS3A, RPS27, BPTF, NCOR2, ZNF331, HNRNPF, HNRNPA1, CLTA, IRF3, OCIAD2, SYNE1, ALOX5AP, CLDND1, CD48, STAT6, TENT5C, DRAP1, CD52, CENPC, IFIT3, PKM, NDUFB5, XIAP, GLS, ZNF791, SH3BP5, GBP2, GLG1, CPNE1, HLA-B, LTB, KHDRBS1, CCNL1, SH3BGRL3, LCP2, CD8B, LAT, ZMYND8, PLAAT4, HNRNPA0, GCHFR, MAFF, GIMAP2, IFI35, IFITM1, PRF1, HMGB1, MAPKAPK2, ITGB1, STAT5B, SELENOH, PPP2R5C, APOBEC3C, IFI44L, IL6R, IDS, MYOM2, XRCC5, ATP8B2, IRS2, WNK1, CORO1A, HLA-E, BCL11B, IFI16, ISCA1, ARHGDIB, PPP1R18, PRMT1, FERMT3, ZNF394, ARPC4, CD3E, SAMHD1, TPI1, PYHIN1, PRRC2C, GIMAP5, DECR1, GABARAPL2, ATP2B4, CIRSR, RHBDD2, HBA2, ECH1, TCF25, HIVEP1, CSNK1D, ARHGAP45, NR4A2, EML4, DTX3L, TYMP, SEC14L1, FAM177A1, ADD3, DBF4, SAMD3, LY6E, ETF1, HIF1A, ANKRD12, KRR1, MYADM, ARPC3, PIK3IP1, JMY, HELB, SKIL, OAS1, RPS19, PCED1B, SUSD3, NDUFAF3, PMAIP1, CAP1, SNX6, PIM1, TRANK1, PPDPF, SLC2A3, FOXP1, MTIF3, CARD8, SCML1, SPTBN1, NINJ1, FTH1, C16orf54, MGMT, CALM3, RSBN1L, EIF1B, RHOA, LNPEP, STK38, SC5D, RPS6KA1, MACF1, CIB1, TUBB, TRIM22, TWF2, REV3L, H3-3B, FYB1, PSMB9, TRIM56, CD3G, ZBTB20, GSPT1, COG3, UTS2, OAS2, HNRNPL, CD69, SYF2, ARHGAP30, TXNIP, CRLF3, RASAL3, SELENOK, AAK1, PSME2, SARAF, CD47, TRIM44, WDR1, ACTB, RSAD2, GIMAP1, VASP, AHNAK, COX4I1, AGO2, FAM78A, KMT2A, IQGAP2, TAGAP, RBBP6, CD40LG, RBM3, SYAP1, ST6GAL1, HBA1, PIP4K2A, DGLUCY, VAMP8, AIF1, MYO1F, PSMB10, MYL12A, ZEB1, RBM6, RAP1B, CBX4, PBXIP1, TBCA, APBA2, JUN, DNMT1, MX2, DCAF7, CTSS, PCMTD1, TAP1, TIGIT, EVI2A, MXRA7, HPCAL1, NOG, CFL1, ATM, CD53, SUPV3L1, BLOC1S1, WASF2, CD2, AUTS2, TNFAIP3, MICOS10, KRCC1, HAUS3, ETS1, PSMC5, SLFN5, JOSD1, RPL3, ACTN1, NDUFA3, BRD1, B2M, CTPS1, ARPC5, TSTD1, PTPN6, DBNL, IPCEF1, GLRX, CRIP1, RPS2, FLI1, SYNE2, RIGI, ACTR3, USP36, ATP5MJ, LARS1, CNOT6L, DOCK11, C1orf56, PER1, SP100, TALDO1, IKZF2, CLNS1A, MX1, BTN3A1, LDLRAP1, RELB, CISH, TPR, RCSD1, REL
Column: mmc3.xlsx-FigS5D_-_MIS-C_MYO_vs_MIS-C-T_cells

Paper: PMC8363470 (part 5 of 6)
